Gene lists read by software from the paper's tables and supplementary files (Rummagene). Names were converted to human gene symbols, whatever the organism studied; row order is not kept.

Genes (452): ABCG4, ABHD14A-ACY1, ABITRAM, ABRACL, ACP3, ADAM9, ADGRE3, ADIRF, ADRA1A, AIM2, AK3, AKR1C8, ALDH1A1, ALG14, ALG2, ALPP, ANGPT2, ANGPTL4, ANO1, ANPEP, APCDD1L, ARHGAP18, ARHGAP21, ARHGAP25, ARL8B, ARPC1B, ATP6V1G2, B4GALT1, B4GAT1, BACH2, BDKRB1, BICD2, BICRA, BIRC3, BLOC1S6, BMF, BMP2, BMP6, BOLA2, BOLA3, BTBD1, BTBD8, BTC, C1GALT1, C1QL1, C1QL4, C1orf122, C20orf144, C22orf23, C3orf18, CA12, CA9, CACNA1E, CACNA1G, CACNA2D1, CACNG4, CAGE1, CAP2, CARD11, CASP7, CCDC32, CCDC39, CCND3, CCNI, CCSAP, CDC50B, CDK14, CDK3, CDKN1A, CEACAM19, CEMP1, CENPX, CEP20, CFAP263, CFAP418, CHGB, CHRD, CHRNA1, CHST14, CLDN22, CLDN23, CLIP1, CMTM7, CNNM1, COL12A1, COL18A1, COL4A4, COLGALT2, COMMD3-BMI1, COXFA4L2, CPA4, CPO, CRACR2A, CRIP2, CRISPLD1, CRYAB, CRYBB3, CTHRC1, CTSL, CTSS, CXCL2, CYB5D2, CYP2W1, CYP4F22, CYTH4, DCDC2, DDAH1, DDN, DENND5A, DEPTOR, DHDH, DHX37, DISC1, DNAAF4, DRC12, DSG3, DUSP4, DZIP1, EBI3, EDEM2, EDN2, EFHB, EGR3, ELK4, ELL2, EML5, EMP3, ENTPD7, EPGN, EPHA7, EPHB6, EREG, ERV3-1-ZNF117, F10, FAM167A, FAM174A, FAM184B, FAM187A, FAM3C, FAM78A, FAM86B2, FANCD2OS, FBXL8, FBXO25, FCER2, FECH, FERMT2, FLG, FMC1-LUC7L2, FMO5, FNBP1, FNDC4, FOLH1, FOXP4, FOXQ1, FRAT2, FRK, FSD2, G3BP2, GALNT4, GANAB, GBP6, GCNT4, GDI1, GFPT2, GINS1, GLDC, GOLM2, GP1BB, GPER1, GPT, GRB10, GRIP2, GSTT2, GUCY1A1, HABP4, HAP1, HOXA10, HTR2C, ICAM4, ID1, IFI44, IGFBP5, IGFL1, IL17RB, IL2RB, IL32, IL6ST, IL7, INSIG1, INSL6, INTS3, IQANK1, ITGB1, JAZF1, JMY, KAT6A, KBTBD7, KCNH3, KCNK5, KCNQ2, KCTD12, KIAA0040, KIF1A, KRT14, KRT16, KRT5, KRT7, KRT76, KRT80, KRT81, LGSN, LIME1, LNP1, LOC102724200, LOC107987457, LRATD1, LRG1, LRP11, LRRC73, LSM14B, LTB, LY6D, LY6G5C, MAB21L4, MAD2L1, MAP1A, MAP3K15, MAP3K2, MCF2L2, ME1, MESD, METAP2, MFN1, MICOS10-NBL1, MMP1, MRPL45, MRPS28, MSANTD3, MSL3B, MT2A, MTG1, MYEF2, MYEOV, MYO18A, MYZAP, NAIP, NCF2, NCOA2, NDRG2, NEK4, NIBAN3, NINJ1, NIPSNAP1, NKX2-4, NOLC1, NOTCH2NLA, NPR3, NT5E, NTS, NUDT11, OGFR, OR14K1, OSBPL11, OTUB2, P2RY2, P3H2, PADI1, PADI2, PAFAH1B2, PARP12, PBLD, PCDH18, PCDH19, PCDHAC2, PCDHB11, PEDS1-UBE2V1, PELI1, PELI2, PERP, PGA5, PGBD3, PGGHG, PHACTR2, PIK3AP1, PIK3C2G, PLA2G12A, PLAU, PLEKHF1, PLSCR4, POLR2D, PPARA, PPARG, PPIP5K2, PPP1R3B, PPP3CC, PRICKLE2, PRMT6, PRODH, PRRG4, PRSS22, PRX, PRXL2C, PSAPL1, PTGES, PTGES3L, PTGS2, PTPN14, PTPN2, PTPN21, PTPRB, RAB23, RAB26, RAB39A, RAB7B, RASSF4, RASSF9, RBAK, RBM7, RCN2, RGS11, RGS19, RGS7, RIC3, RMDN3, RNF150, RNF7, ROR2, RORB, RRM2, RRM2B, RRP1B, RTCA, SAA1, SAA2, SAMD11, SAMTOR, SBK1, SCG2, SCN1B, SDS, SEMA6D, SERP2, SERPINE3, SERPINF1, SETDB2, SGCA, SH3GL3, SH3TC1, SHISA8, SLC12A6, SLC13A4, SLC16A3, SLC20A1, SLC22A4, SLC2A3, SLC8A1, SLC8A2, SLC9A9, SLCO2A1, SLX1B, SMAD7, SMARCA2, SMIM11, SMTNL1, SNCB, SOBP, SOCS7, SOST, SOWAHA, SOX21, SOX5, SPACA9, SPAG1, SPATA7, SPDYE6, SPINK2, SPP1, STX12, STX19, SULF1, SULT1B1, SYNGAP1, SYNPO, SYT8, SYTL5, TAGLN, TBC1D3C, TBX1, TCAF2, TCHH, TET1, TEX19, TGFB2, THSD1, TICAM2, TIMM17A, TLK2, TM6SF1, TMED7-TICAM2, TMEM154, TMEM158, TMEM37, TMEM64, TMEM80, TMPRSS11D, TNFAIP2, TNFRSF6B, TNFSF12, TNIP3, TNNI3, TOMM22, TOMM5, TPM4, TRPC4, TSEN54, TST, TUBA8, TUBB1, UBR3, UGT1A7, UMAD1, UNC13A, UNC5A, VAMP1, VAMP3, VSIR, VTA1, VWA5A, VWF, WBP2, WNT3, YEATS2, YPEL2, ZBTB44, ZNF100, ZNF112, ZNF175, ZNF227, ZNF417, ZNF551, ZNF554, ZNF616, ZNF624, ZNF629, ZNF648, ZNF664, ZNF675, ZNF765, ZNF845, ZNF860, ZW10
Column: Table2.xlsx-Lists_of_DEGs_in_KYSE180_cell-Unnamed_1

Genes (1141): A1BG, AANAT, ABAT, ABCA12, ABCA7, ABCC3, ABITRAM, ABLIM2, ABR, ABRACL, ACER2, ACSL5, ACSM3, ACTG2, ACTL8, ACVR2A, ACVR2B, ADAM19, ADAM21, ADAM22, ADAM8, ADAM9, ADAMTS1, ADAMTS9, ADAMTSL3, ADAMTSL4, ADD2, ADGRB2, ADGRB3, ADGRF3, ADGRF4, ADGRL3, ADORA2A, ADPRHL1, ADRA1B, AFAP1L2, AFG3L2, AGMAT, AGRN, AK3, AKR1C1, AKR1C2, AKR1C3, AKT1S1, ALDH1A3, ALG14, ALG2, AMIGO3, AMOTL2, AMPD3, AMPH, ANGPT2, ANKRD1, ANKRD13B, ANKRD33B, ANKRD46, ANLN, ANO1, ANXA2R, ANXA3, ANXA6, AOC2, AOC3, AP1S3, APCDD1L, APEH, APOL1, APOL3, APOL6, APOLD1, AQP7, ARHGAP5, ARHGAP6, ARHGEF9, ARID3B, ARL8B, ARPC1B, ARSD, ARVCF, ATP11C, ATP2B4, ATP2C2, ATP5MF-PTCD1, ATPSCKMT, ATXN7, AUP1, AXL, B3GALNT1, B3GALT4, B3GNT7, B4GAT1, BCAR3, BCHE, BCL11A, BCL7B, BEST1, BEX2, BEX4, BHLHE41, BICD2, BIRC3, BLZF1, BMAL2, BMF, BMI1, BMP2, BMS1, BRK1, BRMS1, BRWD1, BTBD1, BTBD3, BUB1B-PAK6, BZW1, C12orf76, C15orf61, C16orf46, C19orf81, C1GALT1, C1QL3, C1QTNF1, C1QTNF9B, C1orf116, C1orf122, C1orf74, C20orf144, C22orf23, C3orf38, C6orf120, C9orf72, C9orf78, CA12, CA4, CABLES1, CACFD1, CACNA2D1, CACNB4, CACNG4, CALML5, CAMK2N1, CAPN2, CAPN5, CARD11, CASTOR1, CAV2, CCDC146, CCDC157, CCDC159, CCDC183, CCDC68, CCDC7, CCDC80, CCDC88B, CCDC9, CCDC9B, CCL20, CCN1, CCND1, CCND3, CCNE2, CCNJ, CCSAP, CD24, CD2AP, CD46, CD70, CD82, CDC25A, CDC42EP1, CDC50B, CDCP1, CDH1, CDH3, CDHR1, CDK14, CDKL5, CDKN1A, CDKN1C, CDKN2C, CEACAM19, CEND1, CENPQ, CEP128, CEP131, CEP20, CES2, CFAP36, CFI, CFL2, CGN, CHIC1, CHRNA1, CHST11, CHST14, CHST5, CHSY3, CITED2, CLDN1, CLDN12, CLDN16, CLDN23, CLDN4, CLDN9, CLDND1, CLEC2B, CLMB, CMSS1, CMTM6, CMTM7, CNTD1, CNTNAP1, CNTRL, COL12A1, COL17A1, COL18A1, COL5A1, COMMD9, COPRS, COQ8A, CPEB2, CPEB4, CRADD, CRIM1, CRISPLD1, CRYBB3, CSF1, CSF2, CSK, CTAGE15, CTCF, CTIF, CTSL, CTSS, CXCR4, CXXC4, CXorf49, CXorf49B, CYB5R5, CYP26B1, CYP27B1, DCAF12, DCBLD2, DCP1B, DDAH1, DDIT3, DDN, DDOST, DDX60L, DEMA1, DENND2C, DEPP1, DEPTOR, DGKA, DHRSX, DHX37, DICER1, DLK2, DLX5, DMC1, DNAJB14, DNAJB6, DNAJC12, DNAJC16, DNAJC27, DOCK10, DOT1L, DPM3, DQX1, DR1, DROSHA, DSE, DTX3L, DTX4, DUSP19, DUSP4, DUSP5, DUSP8, DYNLT2, E2F7, EAF2, EAPP, EBF3, ECI1, EDC3, EDN2, EFCAB12, EFCAB14, EFCAB8, EGLN2, EHD1, EIF3F, ELF4, ELK4, ELL2, ELOA, ELOVL4, ELOVL7, EMC6, EMP1, ENC1, ENSA, ENTPD7, EOGT, EPB41L1, EPHA2, EPHA7, EPN1, ERAP1, ERAP2, ERLIN2, ERRFI1, ESAM, ETS1, EVI5L, EYA1, F2RL1, F3, FADS3, FAM110C, FAM174A, FAM222B, FAM234B, FAM32A, FAM3C, FAM47E, FAM78A, FAM91A1, FAR2, FBN1, FBXL16, FBXL18, FBXL19, FBXL22, FBXO43, FBXW10B, FERMT2, FGD1, FGD2, FGF14, FGF2, FGFR1, FHIP2A, FKBP5, FLI1, FLVCR2, FMC1, FMC1-LUC7L2, FMNL2, FMO4, FNDC3B, FOLH1, FOSB, FOSL1, FOXC1, FOXC2, FOXK1, FOXO4, FOXP2, FOXP4, FPGT, FRAT1, FRAT2, FRK, FRMD4B, FRMD5, FRS2, FSD1, FYCO1, G3BP2, GABRG2, GADD45A, GADD45B, GALNT2, GALNT7, GAN, GANAB, GAREM1, GATA3, GBP1, GBP3, GBP4, GCC2, GCK, GCOM1, GDI1, GDPGP1, GET1-SH3BGR, GFI1B, GFPT2, GLB1L2, GLE1, GLIS2, GLS2, GNB4, GNG2, GOLGA1, GOLGA2, GOLGA8N, GOLM2, GP1BB, GPAA1, GPR135, GPR157, GPR162, GPR55, GPR75, GPR87, GPRC5A, GPRIN2, GPX2, GPX7, GRAMD2A, GRB10, GRHL3, GRID1, GRIN2D, GSDME, GTF3A, H1-6, H2AC18, H2AJ, H2BC18, H2BC21, H2BC5, H4C1, HABP4, HAP1, HARS1, HAS3, HCAR3, HDGFL2, HEG1, HEY1, HIPK3, HIRIP3, HMGA2, HMGB1, HMGN5, HNRNPM, HOXA10, HOXC10, HOXC6, HPCAL4, HRH1, HS6ST2, HSD17B1, HSD17B8, HSD3B7, HSDL2, HSPB8, HSPG2, HYPK, IBTK, ID1, IFFO2, IFI16, IFI44, IFITM10, IFT27, IGFBP4, IGFBP7, IGFL1, IKZF1, IL11, IL22RA1, IL23A, IL32, IL33R, IL36G, IL4R, IL6ST, IL7, IMPA1, INO80B, INO80D, IQCH, IQCJ-SCHIP1, IQGAP2, IRAK1BP1, IRF1, IRS2, ISY1, ITGA2, ITGA3, ITGAV, ITGB6, ITGBL1, JAK3, JAZF1, JCAD, JMY, KAT14, KAT6A, KBTBD7, KCND2, KCNJ2, KCNK5, KCTD10, KCTD12, KDM6A, KDR, KIAA0040, KIF1C, KLF6, KLF8, KLHDC3, KLHDC7B, KLHDC9, KLHL15, KLHL2, KLHL29, KMO, KRT14, KRT16, KRT17, KRT23, KRT5, KRT7, KRT75, KRT80, KRT81, KRT86, LACC1, LAMC2, LAPTM5, LBR, LCAT, LCP1, LGALS9, LGI2, LGSN, LIF, LIG4, LIPH, LMOD1, LOC107984142, LOC107984156, LOC107985915, LOC728743, LONP1, LRP11, LRP12, LRP1B, LRRC19, LRRC56, LRRC8B, LRRIQ3, LRRTM4, LTB, LTBP2, LY6K, LYPD1, LYPD5, LYST, MACC1, MAD1L1, MAD2L1, MAL, MALL, MAP1B, MAP3K1, MAP3K14, MAST4, MATCAP2, MATN3, MAZ, MB21D2, MBNL2, MBTPS2, MC1R, MCAM, MCF2L2, MCFD2, MCRIP2, MEAK7, MED11, MEF2A, MEF2C, MESD, METAP2, METRNL, MEX3A, MFNG, MFSD2B, MICAL2, MICALL2, MICB, MICOS10-NBL1, MIER3, MIGA1, MIMS2, MINPP1, MMP11, MMP13, MMP19, MMP24OS, MMP28, MN1, MRAP2, MRFAP1, MRFAP1L1, MRM1, MRPL22, MRPL45, MRPS34, MSANTD3, MST1, MTCL3, MTHFR, MUC20, MVK, MXD1, MYB, MYBL1, MYCL, MYEOV, MYH3, MYH9, MYLK, MYO18A, NAGK, NAGS, NALCN, NANOS3, NAP1L5, NASP, NCEH1, NCOA7, NCOR2, NDRG2, NDST1, NDUFS2, NECAB1, NEIL2, NEK4, NEK7, NFE2L3, NFKBIA, NFKBIB, NGFR, NHS, NHSL2, NICN1, NID1, NINJ1, NLRC5, NME9, NOCT, NOL4L, NOLC1, NOSIP, NOTCH2NLA, NOXO1, NPAS4, NPM3, NPR3, NPTN, NPTXR, NPW, NR2E1, NT5E, NTRK2, NTS, NUAK2, NUDC, NUDCD3, NUDT11, NUTM2D, OAS2, OCEL1, OCLN, OGFR, OLFML2A, OLR1, ORAI3, OSBPL5, OSTM1, OTUD6B, OVOL1, P3H2, PAFAH1B2, PAK3, PALD1, PALLD, PALM3, PAPLN, PAQR3, PAQR9, PARD6B, PARP10, PARP12, PAX8, PBDC1, PBK, PCDH18, PCDHB16, PCK2, PCNX3, PDCD4, PDE10A, PDGFA, PDGFB, PDK4, PDPR, PDSS2, PDZD9, PEDS1-UBE2V1, PERP, PEX39, PEX6, PGAM2, PGBD3, PGLYRP3, PHF1, PHLPP2, PIANP, PIM1, PIPOX, PIR, PITX1, PLA2G4A, PLAC8, PLAU, PLAUR, PLEKHB2, PLEKHN1, PLK2, PLPP2, PLPP3, PLSCR3, PLSCR4, PM20D1, PMVK, PNMA2, PNMA6A, POLD4, POLQ, POLR2D, POLR3GL, POU3F3, PPAN, PPARA, PPIB, PPM1E, PPP1R14B, PPP1R9B, PPP2R1B, PPP2R5D, PPP4R4, PRDM1, PRDX4, PRMT6, PROCA1, PRPH, PRR15, PRR22, PRRT1, PRSS22, PRSS23, PRSS3, PRSS8, PRX, PRXL2A, PSMA8, PSMB9, PSMC3, PSTPIP2, PTAFR, PTCD1, PTGES, PTGS2, PTMS, PTPN1, PTPN14, PTPN20, PTPRB, PTX3, PXDC1, PXDN, PYCR3, PYGL, QTRT1, R3HCC1, RAB15, RAB23, RAB27B, RAB3B, RAB8B, RABL6, RAD23A, RALGPS2, RAP2B, RAPGEF2, RAPGEF3, RAPH1, RARB, RARG, RASGEF1B, RASGRP3, RASL11A, RASSF3, RASSF4, RASSF5, RASSF8, RBAK, RBM24, RBMS1, RBMS3, RCC1L, RCN2, RGCC, RGMB, RGPD5, RGPD6, RGS19, RGS2, RHPN2, RIMBP3B, RMDN2, RMDN3, RNASE4, RND3, RNF150, RNF180, RNF19B, RNF224, RNF38, RNF7, ROM1, RP2, RPL26L1, RRBP1, RRP1B, RSKR, RSPH10B2, RTCA, RTN4RL1, RUNDC3B, S100A3, S1PR3, SAA1, SAA2, SAA2-SAA4, SACS, SAMD12, SAMD4A, SAMTOR, SAP30, SARM1, SART1, SASH1, SBK1, SCAMP5, SCD5, SCFD2, SCG2, SCML2, SCN5A, SCUBE3, SCYL3, SDR16C5, SEMA3A, SEMA3F, SEMA7A, SERPINB13, SERPINB2, SERPINB7, SERPIND1, SERPINE1, SERPINI1, SERTAD2, SERTAD4, SESN1, SF3B2, SGCA, SH2B1, SH2B3, SH2D3C, SH3BP4, SH3GL3, SH3TC1, SHISA4, SHISAL1, SIK1, SIX2, SKA2, SLC11A1, SLC16A3, SLC20A1, SLC22A23, SLC22A4, SLC25A18, SLC25A43, SLC27A3, SLC27A5, SLC31A2, SLC37A1, SLC45A1, SLC46A2, SLC4A1AP, SLC7A8, SLC9B1, SLCO2A1, SLCO4C1, SLFN5, SLIT3, SLX1A, SMAD7, SMIM13, SMIM3, SMTNL1, SNAPC1, SNUPN, SOCS3, SOCS7, SOWAHB, SOX12, SOX2, SOX21, SOX5, SOX7, SOX9, SP6, SPAG1, SPATA24, SPATC1, SPIN4, SPINK1, SPOCD1, SPOPL, SPPL2A, SPRY4, SPSB1, SPTBN2, SQOR, ST8SIA1, STAT5A, STK31, STK39, STRADB, STX1B, SULF1, SULT1A3, SUN1, SYNE1, SYNGAP1, SYNPO, SYTL1, TACSTD2, TAF13, TAF15, TAF3, TAF4B, TAGLN, TAPBP, TAPBPL, TARS2, TBC1D10B, TBC1D3, TBC1D5, TBCEL, TBL1X, TCAF2, TCEAL7, TCF3, TCF7L1, TCIM, TCOF1, TEAD1, TEF, TET3, TEX19, TFAP4, TGFA, TGFB1, TGFB2, TGFBR3, TGIF2, THBS1, THEMIS2, THOC7, TICAM1, TICAM2, TIMM17A, TIMP2, TIMP3, TINAGL1, TIPIN, TJP2, TLDC2, TLE5, TLR1, TLR10, TLR2, TMC8, TMCC3, TMED5, TMEM132A, TMEM141, TMEM154, TMEM158, TMEM170B, TMEM200B, TMEM216, TMEM245, TMEM270, TMEM38A, TMEM40, TMEM43, TMEM52B, TMEM64, TMEM81, TMT1A, TNC, TNF, TNFAIP3, TNFRSF12A, TNFRSF25, TNFRSF9, TNFSF15, TOB1, TOMM22, TP53INP1, TP53TG3, TP53TG3F, TPM2, TPM4, TPRG1, TRAF1, TRAF3IP3, TRAK2, TRAM2, TRAPPC5, TRIB3, TRIM16, TRIM47, TRIM62, TRPC7, TRPV4, TSEN54, TSGA10IP, TSHZ1, TSR2, TTC33, TTC9, TUBAL3, TUBB1, TUBB2A, TUBB2B, TULP2, TVP23B, U2AF1, UBASH3B, UBE2L6, UBE2V1, UBR3, UCN2, UMAD1, UNC13B, UNC5A, UPK1B, UQCC3, USH1G, USP38, USPL1, UXS1, VAMP3, VCAN, VCL, VEGFC, VGLL3, VOPP1, VPS54, VSIG1, VSIR, VSNL1, VTA1, VWA7, VWF, WBP11, WBP4, WDFY1, WDR54, WDR74, WEE1, WIPF1, WNT3, WNT4, WNT9A, WWTR1, XPA, XPC, YEATS2, YOD1, ZBED6, ZBTB12, ZBTB34, ZBTB46, ZC3H12C, ZC3H18, ZCWPW1, ZDBF2, ZDHHC16, ZDHHC20, ZFP36, ZMAT3, ZMIZ1, ZNF134, ZNF17, ZNF18, ZNF182, ZNF227, ZNF239, ZNF263, ZNF432, ZNF45, ZNF468, ZNF485, ZNF555, ZNF559, ZNF570, ZNF589, ZNF614, ZNF616, ZNF618, ZNF629, ZNF630, ZNF665, ZNF750, ZNF761, ZNF766, ZNF775, ZNF79, ZNF800, ZNF845, ZNF860, ZNRD2, ZSWIM1, ZSWIM8, ZSWIM9, ZW10
Column: Table2.xlsx-Lists_of_DEGs_in_KYSE450_cell-Unnamed_1

Genes (189): ABITRAM, ABRACL, ADAM9, AK3, ALG14, ALG2, ANGPT2, ANO1, APCDD1L, ARL8B, ARPC1B, B4GAT1, BICD2, BIRC3, BMF, BMP2, BTBD1, C1GALT1, C1orf122, C20orf144, C22orf23, CA12, CACNA2D1, CACNG4, CARD11, CCND3, CCSAP, CDC50B, CDK14, CDKN1A, CEACAM19, CEP20, CHRNA1, CHST14, CLDN23, CMTM7, COL12A1, COL18A1, CRISPLD1, CRYBB3, CTSL, CTSS, DDAH1, DDN, DEPTOR, DHX37, DUSP4, EDN2, ELK4, ELL2, ENTPD7, EPHA7, FAM174A, FAM3C, FAM78A, FERMT2, FMC1-LUC7L2, FOLH1, FOXP4, FRAT2, FRK, G3BP2, GANAB, GDI1, GFPT2, GOLM2, GP1BB, GRB10, HABP4, HAP1, HOXA10, ID1, IFI44, IGFL1, IL32, IL6ST, IL7, JAZF1, JMY, KAT6A, KBTBD7, KCNK5, KCTD12, KIAA0040, KRT14, KRT16, KRT5, KRT7, KRT80, KRT81, LGSN, LRP11, LTB, MAD2L1, MCF2L2, MESD, METAP2, MICOS10-NBL1, MRPL45, MSANTD3, MYEOV, MYO18A, NDRG2, NEK4, NINJ1, NOLC1, NOTCH2NLA, NPR3, NT5E, NTS, NUDT11, OGFR, P3H2, PAFAH1B2, PARP12, PCDH18, PEDS1-UBE2V1, PERP, PGBD3, PLAU, PLSCR4, POLR2D, PPARA, PRMT6, PRSS22, PRX, PTGES, PTGS2, PTPN14, PTPRB, RAB23, RASSF4, RBAK, RCN2, RGS19, RMDN3, RNF150, RNF7, RRP1B, RTCA, SAA1, SAA2, SAMTOR, SBK1, SCG2, SGCA, SH3GL3, SH3TC1, SLC16A3, SLC20A1, SLC22A4, SLCO2A1, SMAD7, SMTNL1, SOCS7, SOX21, SOX5, SPAG1, SULF1, SYNGAP1, SYNPO, TAGLN, TCAF2, TEX19, TGFB2, TICAM2, TIMM17A, TMEM154, TMEM158, TMEM64, TOMM22, TPM4, TSEN54, TUBB1, UBR3, UMAD1, UNC5A, VAMP3, VSIR, VTA1, VWF, WNT3, YEATS2, ZNF227, ZNF616, ZNF629, ZNF845, ZNF860, ZW10
Column: Table2.xlsx-Lists_of_DEGs_of_both_cell_line-Unnamed_1

Genes (102): ABITRAM, ADAM9, AK3, ALG2, ANO1, APCDD1L, ARL8B, B4GAT1, BICD2, BIRC3, BMP2, C1GALT1, CA12, CACNA2D1, CACNG4, CARD11, CCND3, CDC50B, CDKN1A, CHRNA1, CHST14, CRYBB3, CTSL, DDAH1, DHX37, DUSP4, EDN2, ELK4, ELL2, EPHA7, FERMT2, FOLH1, FRK, G3BP2, GANAB, GDI1, GFPT2, GRB10, HABP4, HAP1, HOXA10, ID1, IL6ST, IL7, JAZF1, JMY, KAT6A, KCNK5, KRT14, KRT5, LGSN, LTB, MCF2L2, MESD, METAP2, MICOS10-NBL1, NEK4, NOLC1, NOTCH2NLA, NPR3, NT5E, NTS, NUDT11, OGFR, P3H2, PAFAH1B2, PARP12, PEDS1-UBE2V1, PLSCR4, POLR2D, PPARA, PRMT6, PTGES, PTGS2, PTPRB, RGS19, RNF7, RTCA, SAMTOR, SLC16A3, SLC20A1, SLC22A4, SLCO2A1, SMAD7, SMTNL1, SOCS7, SULF1, SYNGAP1, TEX19, TGFB2, TIMM17A, TOMM22, TPM4, TSEN54, UNC5A, VAMP3, VSIR, VTA1, VWF, WNT3, YEATS2, ZW10
Column: Table4.xlsx-Supplementary_Table_4-Enriched-Unnamed_12

Genes (34): ACTB, ALB, C3, COL1A1, COL1A2, CSTA, DCD, DSG1, EEF1A1, EEF1G, FLG2, H2BC12, H4C1, HNRNPA1, HNRNPC, HNRNPM, HRNR, HSPA8, KRT1, KRT10, KRT14, KRT16, KRT2, KRT5, KRT9, RPS27A, SBSN, SLC25A3, TAF15, TUBA1B, TUBB, TUBB4B, TUFM, YEATS2
Column: Table8.xlsx-Intersection-Proteins

Paper: PMC11876388
